Paper: PMC8087277
Source: Rummagene, which extracts columns of genes from supplementary tables. Genes are given as human symbols even where the study used another organism, and not in the table's order.

Column: glaa289_suppl_supplementary_table_1.xlsx-Table_S3-Unnamed_6
Caption: inclusion criteria was problematic in terms of cohort-specific associations both at the single-variant level (**Supplementary Table S10**)  Click here for additional data file
Genes (54): PSRC1, APOE, MED22, POM121C, TRIM73, CDKN2A, RGS12, HLA-B, GRK4, MICB, GBX2, HPR, KCNK3, DHODH, FES, MYBPHL, ASB18, KLHDC10, ZC3HC1, TMTC2, PSMA4, IGF1R, IREB2, MAGI3, TMEM18, GPR78, HP, CDKN2B, TUBA3C, HLA-DQB1, HLA-DQB2, SPDYE5, HLA-DQA2, IL6, CLDN25, USP42, FOXO3, CYP21A2, C4B, SIRT3, CASTOR2, LPA, ALDH2, ZBTB12, CELSR2, PSMD13, ABO, HTT, VARS2, HLA-DQA1, HLA-C, ZW10, HLA-DRB5, SURF1

Column: glaa289_suppl_supplementary_table_1.xlsx-Table_S4-Table_S4_aggregate_test_of_multiple_variants_at_the_gene_level_using_MAGMA_statistical_framework
Caption: inclusion criteria was problematic in terms of cohort-specific associations both at the single-variant level (**Supplementary Table S10**)  Click here for additional data file
Genes (52): HLA-DQA1, ZC3HC1, MED22, CDKN2A, PSMA4, ALDH2, KLHDC10, GBX2, HP, APOE, RGS12, TMTC2, HLA-DQB1, TMEM18, HLA-DRB5, CLDN25, HLA-DQB2, CDKN2B, GPR78, ASB18, CYP21A2, FOXO3, ABO, SURF1, MYBPHL, MICB, TUBA3C, LPA, SIRT3, IGF1R, CELSR2, PSMD13, VARS2, ZBTB12, HLA-B, POM121C, HTT, FES, KCNK3, DHODH, PSRC1, HLA-C, IL6, IREB2, USP42, HLA-DQA2, GRK4, HPR, ZW10, MAGI3, C4B, SPDYE5

Column: glaa289_suppl_supplementary_table_1.xlsx-Table_S12-Unnamed_8
Caption: inclusion criteria was problematic in terms of cohort-specific associations both at the single-variant level (**Supplementary Table S10**)  Click here for additional data file
Genes (233): PLEKHG1, GPC5, CREBRF, SLC7A1, ERICH1, PLPP3, NLGN1, NR2F2, MICAL2, TLE1, RAD52, NTM, TSC22D2, FBRSL1, PRTFDC1, AXIN2, PIK3R1, TCERG1L, ROR1, ELFN1, BEND3, ULK4, RORB, ACBD6, FLNB, ARID4A, ERBB4, TAFA4, CENPC, ADAMTS5, GDF6, CMIP, SNX29, UFM1, RBFOX1, CZIB, THADA, MAGI2, CITED2, RCAN1, COL4A1, LRFN2, NDUFS5, MSI2, FZD2, WNT9A, WDR72, CNTNAP5, KLF7, PIK3C3, BRINP3, MC2R, RFX2, BMAL1, CDCA2, GABRG1, FOXO3, CDCA7, ZNF385D, SCARB1, CADPS2, SMC2, BANK1, RIPK2, INPP4B, LBH, TMC3, NMBR, SVEP1, FIGN, HPS6, MCPH1, JCAD, TAC1, MAGI3, COMMD1, ICOS, ZNF318, THSD7B, KCNG1, SLC4A7, TMEM18, CRB1, NOM1, SLC22A1, MIER3, SLC38A1, CPEB2, SDK1, ERG, GABRB1, MMS22L, ZMIZ1, CD86, DMRT2, LPA, CDH6, KCNK3, HLF, KCNMB3, CAMKMT, NUGGC, AHR, SLCO1B1, TOM1, UPP2, PTPRG, ADCY9, EMX2, SRFBP1, ARPP21, SLITRK1, DPY19L1, FLT3, DCUN1D4, COL28A1, MECOM, CHST9, FBXL17, SLIT2, ZC3H15, BCL11A, IKZF2, TRAM1L1, SATB2, CLU, GPATCH2, ABITRAM, OCIAD1, KLHL36, USP28, NRG1, KIF2B, FAM181B, LMCD1, GRIN2A, CADM2, FES, SEMA4D, MAGI1, PDE3A, EPHA4, SETD3, AJAP1, FGD6, ADGRL3, HMGA2, PRDM5, SLC5A9, PROX1, PDE4B, QKI, PSRC1, SYNE1, ADRA1B, PDAP1, SORL1, NOTCH2, USP38, MATN1, DUSP4, IFT74, WT1, LAMP3, IPO8, ACTBL2, AOAH, ZBTB7A, DISP3, TRPC4, TENM3, LPL, PCDH9, TTC28, CPQ, HNF4A, MYT1L, ADAMTS20, MBOAT1, ST8SIA2, UNC13C, PAXIP1, CRIM1, ALKBH8, GPR85, SI, PLCL1, GBE1, OGFRL1, ZNF804A, GSDMA, COL4A2, HS3ST4, LYRM4, SELENOF, STBD1, LARP1, MSGN1, P2RY1, BNC2, GPHN, TOX, YLPM1, ANKRD30B, PCDH20, NCAM2, LDB2, SPTLC3, NRIP1, FUT2, DIAPH3, CACNA1A, ANK3, ZNF354B, SYT13, ATXN2, SUCLG2, PTPN11, LINGO2, HTR1A, BECN1, SLC35D4, BTRC, MCF2L, SEC16B, LRP1B, AUTS2, TSPAN3, SAAL1, POU3F3, PRKAG2, UBE2Z, KCNQ5

Column: glaa289_suppl_supplementary_table_1.xlsx-Table_S16-Table_S14_differential_RNA_expression_between_old_and_young
Caption: inclusion criteria was problematic in terms of cohort-specific associations both at the single-variant level (**Supplementary Table S10**)  Click here for additional data file
Genes (423): LDB2, RFX2, CCR1, TTC28, THADA, CAMKMT, GDPD5, HOXA11, COL4A2, NLGN1, ZNF622, NRIP1, AQR, IPCEF1, GPC5, BEND3, KRTAP4-11, SMC2, CCDC149, RBFOX1, SVEP1, IL6ST, ITPR3, ST8SIA2, COL4A1, GABRG1, GNPTG, CD86, SLC38A1, HP, FGD6, ZNF468, CHST9, MC2R, GPHN, EIF2AK3, ADAMTS20, POU3F3, VPS33B, FMNL3, ARV1, LAMP3, CREBRF, CPEB2, SLCO1B1, UBE2Z, SPMIP9, SUCLG2, SLC4A7, JCAD, KCNK3, CDKN2B, ADAMTS5, MAGI2, DYRK1B, PTPRG, CLDN15, BLK, CCDC71L, PIK3R1, PIK3CG, ATG9B, C5orf47, MICB, PRR7, CPQ, NOM1, ANK3, CDCA7, PMPCA, ERICH1, ARPP21, USP28, FIGN, TMEM18, ALPL, SLC7A1, KLHL36, H4C8, LRP2, PRM1, PLAAT1, XCR1, CDCA2, HLA-B, INPP5E, FBL, ERBB4, FAM186B, NCAM2, TENM3, YLPM1, CABLES2, SDK1, MAGI1, ULK4, TEX55, SMARCA4, OPRM1, SEMA4D, THSD7B, ZNF804A, PLOD3, TAC1, COMMD1, EXOSC6, POFUT2, TSR3, DIAPH3, ZNF770, CD3D, CD3E, SORL1, LRFN2, CRIM1, CPEB4, USP42, ADGRL3, IFT74, ALKBH8, WDR72, SCAMP5, PIK3C3, PDE4B, HS3ST4, GPR85, KCNH2, GCKR, INPP4B, ZC3HC1, SLC22A1, UPP2, PSMD13, TWIST1, FES, KDM4B, ARHGAP5, NCAPD3, IREB2, LARP1, KLHL35, BANK1, LBH, POM121C, SDCCAG8, SAAL1, OGFRL1, FLOT1, MRPS27, LSM4, CDKN2A, EPHA4, AXIN2, AUTS2, TEX29, HOXA5, SYT13, MCPH1, NIM1K, TSC22D2, MATN1, IGF1R, BTRC, KRTAP4-12, PTCD2, ICOS, AJAP1, H3C6, HTT, BAIAP3, MBOAT1, STARD9, HMGA2, ZNF469, CADM2, SUSD3, ADRA1B, HLA-DQB2, SOCS1, TLE1, PDAP1, ZNF354B, SI, RAD52, CCDC170, HOXA10, NOTCH2, HLF, PCDH9, LYRM4, CLU, ZNHIT1, CC2D2A, RIPK2, MIER3, BLTP3A, PDE3A, GABRB1, BECN1, DPY19L1, IL6, PRTFDC1, RPP25, TIFA, FZD2, UNKL, PRKAG2, EPB41L2, IQCJ-SCHIP1, ENTR1, COL18A1, EMX2, RAP1GAP, CITED2, BSND, FLNB, RETREG1, RGS20, HTR1A, NTM, CDAN1, PLEKHG1, FUT2, GPR78, CLEC18A, MCF2L, CLEC16A, BNC2, PDLIM7, ZNF366, PRDM5, ROR1, HPR, ABITRAM, ATF2, CENPC, IER3, ZNF318, CNTNAP5, ALDH2, ACBD6, FIS1, FAM181B, LINGO2, ZNF28, PSRC1, DBN1, BNIP3, ILRUN, ARHGEF7, COL20A1, SATB2, PASK, CLN5, DHRS9, CWF19L1, HLA-DQA1, BRINP3, SH3PXD2A, HLA-C, EIF2AK1, SLITRK1, RORB, JAM3, KCNMB3, STBD1, IL6R, PUS10, UHRF1, SETD3, SURF1, SNED1, CHRNA4, TMTC2, LDLR, VARS2, SNX29, HOXA6, NDUFAF4, UFM1, CADPS2, NUBPL, RCCD1, ELFN1, MECOM, AKAP7, HNF4A, FBXL17, DMRT2, ATXN2, IGSF11, PLPP3, ARID4A, MTERF4, SLC5A11, GRIN2A, TOM1, ABO, FNDC4, ESR1, RCAN1, CLN8, SELENOF, NRG1, ATXN1, FYCO1, PLCL1, ZW10, PRPF40B, ZMIZ1, P2RY1, TNP2, DUSP4, DHODH, MSI2, PPP2R2D, TTBK2, PTPN11, ANKRD55, UNC13C, FLT3, MED22, BCL11A, DNAJA4, KLHDC10, NMBR, IRAK1BP1, PEX13, NR2F2, ATP5MC3, FBRSL1, ZBTB12, WNT9A, WT1, GBX2, MAGI3, ZFPM1, SLIT2, ZBTB7A, AOAH, TAFA4, SIRT3, TRAM1L1, KLHL32, LMCD1, NOS3, DCUN1D4, CD3G, PRM2, BLOC1S2, MICAL2, FOXO3, TNRC6A, SNAPC4, PROX1, HDAC9, KRTAP4-5, USP38, LRP1B, IPO8, IKZF2, ZC3H15, ALPK1, SLC5A3, QKI, IFT22, ERG, DOK3, BAK1, PRM3, BMAL1, SOD3, SCARB1, SYNE1, CMIP, TSPAN3, GBE1, SPTLC3, PAXIP1, TOX, ADCY9, HLA-DQB1, PRAMEF12, SRFBP1, ANKRD30B, APOE, KCTD12, GPATCH2, RGS12, ATP6V1H, LPA, TCERG1L, ATP13A5, HOXA7, MRPS6, OCIAD1, KIF2B, PSMA4, CDH6, KCNG1, HPS6, LY6G5B, DPH6, CRB1, PCSK9, SLC5A9, LPL, PGPEP1, ZNF385D, MYT1L, CFAP107, SLC35D4, AHR, KLF7, GRK4, TRPC4, CELSR2, COL28A1, KCNQ5, SEC16B, ACSBG1, PHIP, IFT172
